Gene lists read by software from the paper's tables and supplementary files (Rummagene). Names were converted to human gene symbols, whatever the organism studied; row order is not kept.

Genes (2381): PA2G4, ICAM2, PTP4A2, MTSS1, RGS5, JARID2, INPP4B, MPC1, CCL21, GNB1L, DNMT3B, ACSL6, SLC25A41, BIRC5, MGP, MT-ND3, PRRX1, SSX2IP, AMPD3, ABCC8, CRABP2, IGSF8, AURKB, MYOD1, KIF5C, SRGAP2B, MYO1G, NLGN4Y, ENPP1, P4HA1, TM7SF2, HSD17B1, DBF4, ATP5PB, MPST, ARHGAP20, CCL14, ARHGAP42, PCDH7, TPSB2, RXYLT1, TSTD1, ARLN, HDLBP, NAAA, FXYD1, CD163, E2F8, TPM1, AEBP1, GNG11, THBS2, SMC3, FIBIN, VNN2, RBL1, INPP5D, SKIL, MYL9, TPPP3, PRKG1, CD46, RBP4, NEB, NCAM1, MAGED2, DLL1, SF3B1, SOX5, LCORL, AHSP, PLK2, TNFRSF1B, ARHGAP21, SUCO, ADGRL3, DBNL, ITPRID2, ATP1B1, PARP1, STAB1, RAD50, SLC16A9, GRIN2B, TRIM55, ADIPOR2, DDC, CTTNBP2NL, GNLY, HSD17B10, ARPC5L, IER3, LY96, NME3, CRYBG3, SSBP4, STAT4, PTTG2, PRIM1, NCAPG2, ACTN4, CSKMT, NUF2, TEC, IGFBP5, PPP2R5A, PCCB, SLC2A3, THRA, RUNX2, CTTNBP2, RPLP0, FEZ1, ABCC9, TGFB1, GAL, KRT13, MRPS25, PDS5B, IFITM5, NOS3, RFC3, TOP2A, SYNM, FABP3, PLIN2, CANX, SLF2, CYP39A1, OLFML2A, KGD4, MT-ND1, TRIR, TMSB10, TAGLN, ACSL1, MPHOSPH9, EIF4A1, ULK2, ALDH2, RHOD, ENG, GRTP1, NRM, NDUFAF8, IL2RA, UBA7, MSTN, EIF1AX, HLA-B, PUF60, SLC25A42, GARRE1, AGT, CCNL1, U2AF1, ISYNA1, CCDC88C, YTHDC1, MYOZ1, APOE, TOP2B, TXN2, HS3ST6, LSM4, ANK1, H2AC4, SMARCD3, KLHL41, MT-CYB, NFU1, MUSTN1, LRRFIP2, PIEZO2, SNX22, TAGLN2, GATA1, ITGBL1, PCM1, AKAP12, CDH5, ALDH1A1, CXCL14, RUFY3, KRT14, H2BC21, ULK3, HCFC1R1, KIF20A, ADAMTS20, MYF6, CCM2, HMGB2, LAMA2, NUCB2, RPL10, SNRPF, PPP1R12A, TNXB, CCDC34, FUS, CXCR4, NUP50, EVI2B, MAGOH, MGST2, GMPR, TSACC, HNRNPK, IDI1, RPL37A, LAMTOR2, UBN1, RPLP1, TMEM238, RAD51AP1, A2M, FSTL1, TNNI2, LUZP2, EXT1, LGALS1, SQLE, ADAMTS19, SNX9, NICOL1, PLP2, CBX5, NSMCE4A, CHEK1, FMN1, MEFV, AIF1, TECR, NAA38, IGFBP6, SEC11C, CKS2, BRK1, CCPG1, NBEA, ARHGAP10, IFT25, MCEE, H2AZ1, PSMA7, TTYH1, CLTC, KCNG2, TRIM54, ABRACL, CEP78, CCL26, ITGA6, RXRG, CCN3, RALA, PHF5A, TP53, FCGBP, CFD, SMDT1, AIFM1, BASP1, SCD5, TRDN, WEE1, IL27RA, DCN, UBE2D2, GKAP1, VGLL3, SPTAN1, IBSP, PSMB3, EEF2, PRIM2, SRRM1, BCL7C, DEK, RNF181, SECISBP2L, GNPTAB, ZFHX3, EDF1, TTK, ANKRD12, PPIA, DES, FCRLA, KDM5B, SMAGP, RAMP2, CLDN19, EGLN1, SMARCA1, SNX21, ACAT1, PDGFA, RPL3, INHBA, CRABP1, NRK, RTN2, ALYREF, TAF1D, CDCA5, IL18, OTOR, IDH1, UTRN, CUX1, RPS8, F13A1, COL6A3, CRISPLD1, FUOM, GALNT18, MMP23B, RFC2, RCAN2, SPATS2L, WDHD1, PPIG, LAMB2, RGS2, ZEB2, MAOA, PLCE1, NEDD9, MRPL37, HMGXB4, CLSPN, PEG10, PALMD, DEPP1, CNTLN, POLR3K, ARHGDIG, JOSD2, PLEKHO1, SNTA1, MGST3, STMN1, CAVIN2, HOXB9, TCERG1, DAAM1, CEP55, NDUFA7, FAP, RPL26, DHX9, TLR8, SDCBP, CCDC18, SYNE1, CPA4, POSTN, APLF, ARPC4, MSH2, ATP2B4, CASP5, SORL1, GPR183, AFDN, FOXO1, GAPDH, CKM, MCM7, RYR1, LUM, ITGA9, COL14A1, ATP5IF1, MAST2, ACTN2, POLR2L, AFAP1, BRD9, PNRC1, CXADR, CPXM1, RYR3, ZFC3H1, ANKRD9, RASSF8, SMC6, DCBLD1, ASPN, CD52, EMX2, RASSF9, IL1A, MYLK, DHRS7C, DDX3X, PEPD, SOX6, CCT3, SNX3, ANP32E, MIF, RAN, RPL28, ENY2, ZEB1, MRPL13, ITM2B, CAVIN1, CTSK, BAMBI, PRR32, SLC16A1, TNFAIP3, DPP4, UBL4A, MYOM2, SERPINE2, PPFIBP2, H2BC4, ID4, C3, MAML2, PELO, COX7C, PIEZO1, APBB1IP, S100A16, MT-CO1, JCHAIN, COX4I1, RNASE6, TOMM70, TPX2, COL5A1, DOCK9, LSM2, GPIHBP1, CLK1, P4HA3, OLFML2B, EMP2, AGTR1, CD79A, HTATIP2, REEP3, CSPP1, ZIC2, COL1A1, NEDD1, BUB1B, NDUFS7, MANF, MSH6, CXCL8, U2AF1L4, TET2, CTSA, VCL, KIF18A, SNCG, KCNJ8, DSEL, HSD17B4, IRAG2, RAC3, COL16A1, COX5A, PDLIM5, EPHA3, NTMT1, CENPS, LMBRD1, NKTR, CXCL1, KLF2, THBS1, ADIRF, PPARG, SEC61B, BUB3, WDFY3, TPM2, GAS7, ANKRD1, DHX40, PSMB9, LSAMP, GHR, SAMHD1, IFRD1, S100A13, MVB12A, LMO1, CAV2, CKAP4, CDC42, BRD8, MYL11, KIF1B, GPX3, SPC24, H1-5, IGFBP7, SLITRK6, KRT5, CD48, LIG1, RALB, PPP1R14A, UBE2S, CEBPD, IQGAP2, MSN, TMEM132C, PTPN13, EPSTI1, SLC40A1, P2RY13, HNRNPAB, SUPT16H, MYL3, CDK2AP2, SERHL2, PPP1CC, FABP7, MFAP5, APOBEC2, TOP1, COX7B, PLVAP, PRPF6, HNRNPU, TNNI1, ATP5MC3, HBM, DMXL2, CD63, TNF, ADPRHL1, OGN, CTRC, CCDC28B, TGFBR3, ANXA5, EMP3, TCF4, ACER3, MACROH2A1, FAM114A1, FHOD3, LRRN1, CDH13, PIK3AP1, SH3BGRL2, SSC5D, SGO1, FCER1G, NCAPD2, SNRPC, PRPF39, LSM3, IGF1, ARHGAP6, CDKN1A, FAT4, RASA1, PDE4DIP, WFDC2, FADS3, KDR, NDUFA12, RUVBL1, KMT2A, RNASE1, SIPA1L1, MS4A2, GNG2, ALDOA, CLIC1, SLC25A31, DERL3, IGF2BP2, SLC26A3, APOA1, CCSER2, C16orf89, PPP1R9A, KIF4A, MYH8, ITPR2, RPL32, GFPT1, CCT6A, TNFAIP6, RPL18, SYNC, PDE3A, DACH1, DKK2, SLC17A5, IL17RB, ERCC6L2, NT5DC2, PCF11, SOD1, MARCKS, KIT, FBXO5, RBP1, IL17B, RPL7, PRDM1, BLTP2, DUSP11, GLYAT, RPS19, SERINC2, EIF3E, FBXL15, ATP6V0B, MYB, SCD, SDHB, DBI, MYBPC1, TNNT2, UBE2T, ACTA1, PRP4K, TRIO, HCST, TUBA4B, WNT2, RALBP1, MREG, MDFIC, COX20, KDM1B, VAC14, MYO1F, ABCC3, DCBLD2, ITSN1, MCM5, CIB1, CADM1, PDCD7, WAPL, LDB3, HERC4, CES1, SNX25, IQGAP1, SPTA1, CYCS, KRT7, SEPTIN7, PTOV1, CLIP1, PPP1R1B, NEFM, CNMD, EEF1D, ITGB7, G2E3, CDH19, OCIAD1, SRRT, SRI, SLIT2, FAM177A1, CCND1, C1QTNF2, PLXNA2, PLBD1, NIFK, SFRP4, HOPX, MT-ND4, SCG3, MCUB, PLK4, RABAC1, PYGM, MAN2B1, AAMDC, GPAM, TMEM134, USP11, TNNT1, HMGN2, SPP1, MMRN1, NFKB1, ZC3H12A, ASL, PNP, GLRX3, FCHSD2, SULT1B1, ADIPOQ, RAB32, SGK1, EIF2S2, GOLM1, CD200R1L, AP2S1, SESN3, CNIH4, HLA-DRA, H2AC21, ANKRD62, KIF13B, FREY1, IFITM2, SCARA5, SPARC, VDAC3, SGCE, RFC4, BLNK, ANXA1, ACAA2, HSPA4L, SCHIP1, MYO5A, ASH1L, JAG2, C1QA, ICAM3, FNBP4, CAMP, MIA, FZD4, FKBP2, GADD45G, VAV3, CHD6, MPZL2, CPE, ARSA, S100A9, PSMG4, PCSK5, BANF1, MYH7, COL6A1, CTCF, CALML4, LOX, SLC25A44, ANP32B, CPNE2, THSD1, RPL18A, RGS10, GNAS, SMPX, TTC36, P4HA2, ALAS2, PTPN6, S100A5, DPT, PTPN12, RPL8, PABPC1, NDUFV3, TPD52L1, ARID5B, DECR1, HRAS, ABLIM3, CCNB2, SLC44A1, SLC4A7, KIF22, BHLHE40, MCTP1, H2AC20, RSRC1, ACOT7, CTNNA1, CCDC182, NECTIN3, CDKN3, HSBP1, PLEKHA5, ENPP2, SQSTM1, ARHGAP19, HSD17B12, MOXD1, NDUFA8, DTNBP1, FERMT1, PRRC2C, SLC15A3, PPIB, FLRT3, LYPD3, RANBP2, MYL1, HCK, CLEC2A, SERPINA1, APP, MAP7D3, CYC1, ARHGAP12, SARS1, HK1, CLU, MT-ND2, CDO1, ANK2, CDCA3, ASRGL1, ARHGAP36, COL18A1, PPP1R15A, PLEC, BLOC1S2, SERPINB1, TFAP2B, PIK3C2G, S100A10, NUDC, TAC1, NPL, BPTF, ATP1A1, CAPZA1, CNDP2, BTG2, UQCRB, CENPP, CENPN, TRMT112, NNAT, MYBPH, ZNF608, PLAC8, MCM6, TLN1, NOL3, CALCOCO2, DSG1, TYROBP, CD1B, TST, DNASE2, KRT19, HCRT, SUMO2, PARVG, USP12, ADAM22, WWTR1, BARX2, PLGRKT, CCNA2, CCL2, TCEA3, AGL, CORO7, RANBP1, RTN3, MME, ADK, S100A11, TUBB, SP140, FOLR3, RLBP1, TANC1, CTSC, PLXNC1, PAFAH1B3, CAV1, RAB11A, CARMIL1, LRRTM2, ATP5MK, NDUFB2, GPATCH8, FTL, SLC25A33, MYH3, ASAH1, ZNF106, TOB2, GAMT, MAP3K7CL, RASGEF1B, FABP5, CD3E, SLC7A7, HERPUD1, ALDH1A3, OSTF1, IL6ST, CAVIN3, FTH1, FXR1, FRMD4B, COL3A1, GALNT11, PNISR, FITM1, RYBP, RPS9, NRP1, SFPQ, MYL12A, IL2RG, PLTP, BMP4, DPYSL3, PACSIN2, TRIM5, HNRNPR, MRPL40, SSR4, PRKAR2B, CASP8AP2, CPZ, AK8, SPAG7, BTG3, S100A1, DOK5, CEP85L, PITX3, MICAL1, DEPDC1, MRPL17, SCAPER, B4GALT1, MX1, CD9, DRAP1, UHRF1, UCP2, PCDH18, CCL22, VAMP8, HLA-DQB1, PWWP2A, ROCK2, PGD, MT-ND6, ABHD17A, STX11, SOD2, RPA3, GSTO1, CNTNAP1, SH3GLB1, PARP2, MPZ, PREX2, TMEM120A, HACD2, GPC6, H1-3, H2AC17, SLC25A3, MYC, RPLP2, FAU, HMGN5, MLLT3, RPS5, PPP2R2B, MXD3, CITED1, CFB, LMNB1, FILIP1, HJURP, ABHD14A, CTNNBL1, TEN1, CIAO2B, TMEM204, RHOC, TCF25, NOL7, PTPRZ1, RIF1, SIVA1, SMC4, MT1A, VKORC1, ISOC1, IFI35, MACF1, USHBP1, EZR, CHD1, HSPA5, CCL24, F3, RAC1, HDGF, ESPL1, SRSF11, PTGS1, CD164, H2BC6, MT-CO3, ATAD2, PPT2, CAP2, AHCY, RACGAP1, CNTRL, SNX10, POLA1, VEGFA, C1QTNF3, ABCA1, CCL4, COL1A2, TUBB4B, HSPD1, VDAC1, STXBP2, SCLY, OTUB1, LARP1B, PKHD1L1, THBS4, MRPL41, ROCK1, ID1, S100A8, AMDHD2, MNS1, COL8A1, SMAP2, NDUFA10, SPAG9, DLK1, SMIM11, CCDC88A, TUBA1A, ATP5MGL, MDH1, DMD, PRC1, KERA, APLP2, MAPK13, ACTG1, CUEDC2, THYN1, MT-CO2, NEDD4L, TCN2, ZFAND2B, FCER1A, AGGF1, RARRES2, STK17A, KRTDAP, RGL1, TRIM59, PTPRC, IGLL5, DNAJC9, RPS24, SNRPG, CIDEA, HSPA9, TM4SF18, CCDC183, ATG3, MDH2, WDR91, KCP, HELLS, ZYX, ESCO2, SPINK5, MYOG, AVPR1A, FXYD3, DGAT2, AMPD1, RAB25, RSPO2, S100A2, EPS15, DNAJB13, FABP4, LACTB, DOCK10, PSMG3, KRT4, CLEC3B, PCBD1, IL10, SUZ12, NCAM2, RPL13, NDUFV2, DAB2, TENT5A, RBBP8, ACACA, MAPK14, PYCARD, HBEGF, RAPGEF2, EDNRA, NEFL, TRIM2, IL1B, NAP1L1, CDC42EP5, ARPP21, PDE3B, TCF7L2, RELN, CARHSP1, ARPC2, COXFA4, HSPA6, EIF5, CORO1A, PRSS53, C12orf75, PDLIM1, KHDRBS3, CERS1, ARPC1B, NR2F2, ADSS1, COL13A1, ANTKMT, FAM174B, RESF1, PLPP1, JUN, FSD2, RIOK3, MYEF2, ACTG2, TMEM47, NDUFV1, ANLN, MRPL52, PDE5A, RAP2A, CSF1R, TNNC1, HEBP1, ITGA11, COL24A1, APOD, ITGA1, CDH11, ZNF24, PRND, HSPB2, HSPA1A, RBM25, CAV3, PECAM1, TMED4, BMP2K, ATP5F1E, CDH6, HSP90B1, PLD3, DLGAP5, HADHA, NDUFA6, ITGA7, LCP2, ITIH5, ARAP3, XRCC1, RPL7A, NDUFC1, KIF20B, LMNA, COL6A2, ITGA2, ABCC4, NDUFB7, RPL21, GGH, DCLRE1C, MEIS1, PPM1M, PFN1, RANBP17, BAIAP2L1, CKB, PPAN, HHIP, TAF7, KIF11, KLC3, PGAM2, DNAJB11, ME2, CARD11, SYTL3, POLR2H, DEPDC1B, SEPTIN1, LAMB1, UNC13C, CCNL2, ELMO1, B3GLCT, C1QC, DEGS1, PACSIN3, TJP1, MIF4GD, SNX2, BOLA3, PARPBP, CCT8, THRAP3, SH3BGRL3, EIF1B, NDUFA2, NELFA, HMGB1, MRPL14, COL11A1, C1QBP, SRGN, TINAGL1, KIF23, CST3, MDFIC2, TTN, SRPK1, TNIK, ELF1, UPP1, ATP5PD, CD37, HNRNPA2B1, DIAPH3, ATP6V1G1, RPS4X, PTMS, RBPJ, HDGFL2, TCAP, LY86, RPL35A, SERP1, AKAP9, NOP10, ATP5ME, ATF3, COL4A1, PPP1R7, GLUD1, SCRG1, IER5L, MAP1LC3B, SNX6, UQCRFS1, UFD1, TMEM160, FBN2, YWHAB, CDK1, FGF7, CFL2, KPNA2, CDK2, SKAP1, ZFPM2, LTC4S, JAG1, PLEK, CSRP3, CFP, SEMA3D, ADAM10, NME2, PITX2, ELOVL6, SMC1A, H3C2, ZNF580, LSM5, PEAK1, COL23A1, CDCA8, KRT1, ARL3, SCARB2, RPS19BP1, CADM4, ETS2, CHCHD7, SYDE2, LDHB, CHL1, CCNI, PYGL, TXN, GFRA1, GPM6B, SPC25, LAMA5, RHEB, NIBAN1, LTB, PRDX4, NDUFB9, PTCH1, AK2, HINT2, REEP5, GSTA1, COL5A3, PBRM1, PTN, BACC1, LIPA, MBOAT1, MYO6, RPS18, SPG21, RBM39, MYOM1, KTN1, FAM162A, CD200, PRDM6, FBL, CD53, ODC1, SNTB2, PERP, CXCL16, GCAT, BCL2L15, G6PD, MAL, SLC25A34, CRIP2, MT-ATP6, LAMA4, SLC9A9, ACTB, ACP1, THEM5, GUCY1A1, PKP4, NDUFA13, APRT, YWHAZ, P3H4, RENBP, ZNG1F, SP110, H2AJ, AURKA, RBFOX2, PSME2, LBR, IL33R, CD2BP2, COMTD1, RPL9, RGS21, DUSP23, FOXP1, CSTB, DDX17, SOCS2, SHKBP1, DOCK2, CD93, VPREB3, DPP7, MYL6B, TEX14, HSP90AA1, TYMS, CRYBB1, CEP70, ATP5F1C, TAGLN3, NREP, TBC1D1, SMARCA4, SRSF5, NFIX, SULF2, TGFB3, PHB1, SORCS2, COX6A1, LACTB2, BTAF1, CREBZF, JSRP1, PRDX6, LXN, TRIB1, MYL7, IGFBP4, CDK13, USP1, KLF13, RPL11, PMEPA1, MYOZ2, CYB5A, ACTA2, DNAJB4, MAPKAPK2, CKS1B, MAP1B, ECM2, NUDT14, IDH3B, PDCD4, DST, CEP135, SELENOW, SULF1, H2AC25, CAPG, ATP5MC2, KMT2C, GNG12, USP14, CCND2, BORA, FAM3B, PARM1, ITGB1BP2, LSP1, SIPA1L2, C1QB, COL4A6, SPARCL1, PPFIBP1, SPON2, ARL4A, BAZ1A, P3H3, HPF1, TNNI3, PTPRM, SMC2, COXFA4L3, PPP1R1A, MAP3K11, EBF2, NSMCE1, STXBP5, DNAJC7, NCF4, RPS27, MZT2B, ZMYM1, CD68, SMARCD1, SERPINB5, AQP4, DYSF, RPS21, MYO1B, SOX2, TIMM13, ZFAND5, INTS10, COA3, MAP1LC3A, PCBD2, GRN, SMARCA2, JMJD1C, ARHGAP29, PNPLA2, ACSL4, PRDX2, UBXN11, PSMB10, PES1, CXCL11, TACC3, NTN1, RIPOR1, IGFLR1, ELOB, SEPTIN10, CDK12, FNDC5, BUB1, KCTD1, APEX1, NDUFB1, GRB10, ASAP2, MYL6, VGLL4, TMEM258, TMCC2, BZW2, SEC61G, HOXC12, SAP30, PLS3, GSN, RPS7, UBXN1, SSNA1, H2BC18, DUSP6, NEIL3, GLRX, COX6B1, MCM3, MNAT1, ARPC5, BCHE, FCGRT, RCAN1, INKA1, GPC3, FYB1, UQCR10, PLSCR4, CCL25, YWHAG, EHD4, NES, CCDC80, CDCA7L, PTH1R, NUSAP1, DUT, METRNL, DSC2, UQCRQ, POLR1D, SIPA1, MAP1A, F2R, SIK1, PDE4B, CAMK2B, CARD9, HSPB1, DNMT1, KLF6, BUD23, ECT2, SPAG5, SAT1, ATP2B1, SNRPD2, KAT6B, TRPC6, HMGN3, CAVIN4, ADA, MCAM, SGCA, IFI30, CEP57, ADAMTS2, FBLN1, LRRFIP1, ERCC6L, PLAU, PCOLCE2, MT-ND5, CPEB4, SF3B2, RBM15, ARPC3, TFAP2A, INCENP, DNAJB1, PIMREG, GAS2L3, TALDO1, JPH1, VPS13B, ANKRD50, SSB, CCDC181, EDN3, TIMP2, PLA2G7, NR4A2, FBP1, RPS29, TMPO, CREM, PCSK1N, RTN4, SMOC2, GMFG, DPEP1, RBM24, CYB5B, FKBP7, FKBP15, GCSH, PPP1R3A, GOLIM4, BOLA2, KIF2C, LIMCH1, CEP44, NCOA1, CMTM8, COL6A6, COPS9, MYLK2, NUCLEOLIN, SCT, PAK2, STK4, WBP11, FAT1, MPC2, CRYBG1, CDKN2C, BIN2, PDXK, RRM2, IL11RA, MYLK3, DOCK11, PTGES, POMP, KMT2E, ACSL3, ACTC1, MECOM, PRPS1, MYH10, ZBTB20, RNPEP, PLAAT3, KRT10, PNN, FKBP4, MPP1, RETREG1, LRRC4C, ARGLU1, LRRCC1, SLC25A4, ABCA6, ITGA4, SRSF7, TNNT3, CCK, BTG1, CYBA, DIAPH2, CFLAR, PPIP5K2, ATP6V1B2, SDHD, SOX4, LIFR, HP1BP3, PTGDS, CIP2A, SMTN, CD24, ARHGAP18, COX17, NCAPD3, CHODL, GALNT1, CAPNS1, LRIG1, NOP53, SH3BGR, RETN, SORCS1, C1orf54, GPX8, KIF15, FST, S100A4, KIF21A, ESM1, NUCKS1, TMA16, GJA1, RASIP1, SOX21, PRKAR1A, TAF10, DDX39A, FNDC3A, TPM4, CAPN3, RPS6, FADS6, QKI, HEXA, CKAP2L, TOMM7, LGALS3, NAV2, RSPO3, RGS1, CKAP2, EIF4A2, BBX, CDKN1C, HACD1, PAOX, HAUS4, MACROD1, PTMA, LPAR6, H3C11, ACTR3, ATP6V0A1, RBPMS, OGFRL1, EPCAM, ADAMTS18, PTGS2, ADAM12, SVIL, ETFA, TP53I3, COL21A1, MOB3B, RANGRF, PLAC9, COX8A, HCLS1, NDC80, UBC, POLD3, PKMYT1, OAZ1, ETS1, KRT18, TAPBP, GLOD4, GABARAPL1, FKBP1A, UQCRH, SNRPD3, CNN3, CXCL12, LIMS1, ALOX5AP, TEAD4, ALAD, CCNB1, ACTR2, RPL27A, SPTBN1, LYN, BLVRB, SLC6A18, GPX1, EPB41L3, FAM107B, PELI1, PSIP1, LCP1, EML4, PRXL2B, MRPS26, CYP2D6, PDLIM3, PDLIM7, HBA2, LDHA, RALGPS2, MYH9, GPNMB, NEXN, MARK1, TUBA4A, TTF2, DNAJC1, LTBP4, MDK, ZNF292, TRAF3IP3, TCF12, ALKBH7, DSG2, ZFHX4, RRAS2, WASHC3, CNN1, FKBP11, SDF2L1, RNPS1, SIK2, PPDPF, SNRPD1, ETFB, HYCC1, MRPS6, IRX3, COL12A1, TAX1BP1, PAPPA2, SERPINA11, PTPRE, HNRNPA3, H2AC6, RHOB, H3-3A, TSPAN5, TGFB2, PCDH9, TMEM141, SHCBP1, UQCR11, LYVE1, MYOT, PAXBP1, EZH2, ITGB1, NET1, ADD3, CCT2, OSBPL11, GSTP1, CBR3, HBB, NDUFS6, PCNA, SYNE2, PSME1, COL4A2, CENPH, VCAM1, RBM8A, METAP2, TGFBI, CD86, GLRX2, LYPD2, DNAJB12, GAS2, RASAL2, IGFBP3, H1-4, GRK2, CTSS, PHF13, XCL1, MYH11, CTNNBIP1, CAMK2D, WWP1, ATP6V1F, LCK, RPS28, TRAPPC2L, BGN, PKIA, GPR87, LIN28B, SRRM2, SHTN1, OSBPL9, CHCHD5, KIF2A, BCL2A1, DOCK8, CALD1, CDCA2, SLIRP, NKD1, TNC, CIB2, ACVR1C, RNASEH2B, HYPK, HAND2, TIMP1, SNRPB2, TMBIM6, FERMT3, MAN1A1, GLRX5, EIF4G2, PTGES3, TXNDC17, SIRT7, GJC1, ABLIM1, PRSS35, MICOS10, REL, NCF1, PPA2, SET, TSPYL4, TTLL7, ATP5PO, TM4SF1, GUCY1B1, TPM3, RBBP6, BARD1, ENAH, LYRM4, LTBP1, PDGFD, FITM2, MEOX2, CISD3, SAFB, AGFG1, CENPK, CMTM5, CKAP5, NFKBIA, CRIP1, MVP, ATP6V1G3, FN1, ITSN2, ARHGAP15, PCOLCE, HEXB, GFRA2, COL15A1, RARRES1, STK26, ZSWIM6, BSG, TSPO, TPT1, DDX46, RNASEH2C, ECM1, POLD1, ST8SIA4, RSRC2, ILK, ZC3H12C, ATP5F1B, B2M, SPON1, LPL, SPDL1, USP13, CXCL10, GCHFR, IDH3A, RFTN2, IGFBP2, POLQ, TNNC2, TAOK1, ROBO2, GPD1, PKN1, TBC1D12, WWC1, CMC2, RPL4, LMOD3, S100A12, MYO10, ANXA13, PAM, TIMELESS, CHGA, ACLY, NACA, TH, VCAN, KDM6B, DLC1, CCAR1, COL2A1, EEF1G, ANXA11, CLTA, LEF1, ANAPC11, PHIP, COX6A2, BFSP2, AKR7L, ROBO1, FMO2, PTPMT1, CDH15, CISD1, FERMT2, JPT1, ARHGEF26, BAZ1B, GPX4, NCAPG, PDGFRL, RPS11, SFRP2, CSRP2, TES, PIERCE1, PMP22, NID2, EEF1B2, AP1M2, RBPMS2, TMEM256, COL25A1, CD55, CHCHD10, CYSTM1, RAD21, SVEP1, TXLNB, PCLAF, MYH2, PHACTR2, KHDRBS1, TRIM37, KRT15, TRIP13, CDC20, H2AZ2, POLE3, RRM1, PEG3, CD36, HSPA4, RGCC, PFKM, CHAF1A, MEST, RPL12, CADM3, ACTN1, IFT27, SMG1, VPS13C, SLIT3, H2BC7, NDUFAB1, NOVA1, CALM2, RPL37, CPA3, RSBN1L, PLPP3, CCDC167, LMNB2, MAP2, EXOSC8, UBA52, PTGR1, HLA-DMA, BBLN, IFI6, STMN2, KIAA1217, POGLUT2, DDX5, SON, MANSC1, FBN1, BRCA1, F10, TFEC, PDLIM4, CD81, VWF, RASGRP2, DOCK1, MCL1, GABARAPL2, ZNF750, MBNL1, CCL11, PAWR, LTBP3, DDT, ECHS1, CHD3, RPL31, SFRP1, CIT, ADAMTS1, GMDS, YY1AP1, PROS1, FAM181B, CAPN6, ATP5PF, BATF3, LUZP1, ARHGDIB, LUC7L, PSMB8, BMP3, IKBIP, CACNA1D, SERBP1, HNRNPH3, MITF, COPZ2, RIDA, DYNLT1, ANK3, NRXN1, H1-2, ACP5, ABHD11, YBX1, COBL, ERBB3, MGST1, SEPTIN4, NASP, NFKBIZ, NUPR1, GLRA3, CFL1, IL6, LPIN2, RPL36, MET, VPREB1, MAP4K4, IGF2, CLDN4, LGALS7, GLIPR2, P3H2, LAMA3, TNMD, CHD4, MATN2, AQP7B, TENM3, CHD7, SORBS1, LVRN, SOX9, KITLG, RPL22, HSPH1, NTAN1, NCKAP1L, FLNA, ACSF2, H1-1, MCM4, PARP11, C2, ADAM23, TAX1BP3, TWIST1, ERH, SEPTIN11, XPO1, PRDX1, LAMP3, ANGPTL2, AQP8, HACL1, DSCC1, SNX31, ZBTB7C, ATP5F1A, FILIP1L, APOBEC3G, MCOLN1, KIF5B, RPS20, CLMN, XIRP2, CEACAM16, CADPS2, NARF, EPHA1, TMEM88, IL1RN, ELK3, HMMR, PRDX5, POLB, BTC, GPAA1, FGL2, TIPARP, PFKP, POLR2I, CHRNG, KLF5, PSTPIP1, RACK1, ARHGAP28, PSMB1, CCDC112, KIF27, MEIS2, CTNNAL1, FAM13C, CLEC12A, MRPS15, ID3, CRYAB, TMSB15B, ADGRL2, FGL1, DYNLL1, SNRPB, LOXL1, SPATA6, TOPBP1, RDX, TUBB6, USP15, PRCP, IRX2, MTX2, SMYD1, NUDT4, FNBP1L, PTPRD, GUCY2C, ADAMTS4, SNRNP25, FNBP1, TSEN34, COL5A2, RPS12, COL17A1, EDNRB, TRPS1, THBS3, NELFE, SBSN, BRI3, TUT4, HNRNPM, CXXC5, SELENOM, ASS1, HNRNPDL, DPY19L1, FOXN2, RPL35, DYNLRB1, DAPL1, NR2F1, ANP32A, LAMC1, DBN1, CCDC85B, PHGDH, COX5B, HNRNPD, GSTM3, MND1, DEF6, SDR16C5, ARHGAP17, MYL2, SERPINF1, SCIN, VIM, REV3L, FCGR1A, SUB1, LSM7, SLC12A2, NRGN, CLDN10, KIFC1, REM1, IFNGR2, MYL4, NEBL, ALCAM, DKKL1, TLN2, DENND4A, CCL7, EPAS1, NFIB, DSP, AURKAIP1, MEF2C, ECRG4, PCBP2, UXT, CD34, ABCG2, TPSAB1, SFT2D1, SCCPDH, BZW1, CACYBP, CENPW, EIF3M, ID2, CLDN1, ADCK5, SFN, DEFB1, SERPINB11, PALM2AKAP2, KLF4, HSPE1, FLT1, UFC1, CNPY2, HSP90AB1, SAMSN1, TBL1XR1, H1-0, ZFP91, NANS, FANK1, MACROH2A2, BIN1, NLRP3, AZIN1, TF, ATP6V1E1, MATR3, HINT1, FASN, TMEM176B, UACA, COX4I2, SDS, VRK1, GADD45A, DTYMK, PHACTR1, ENO3, BMP7, ACO1, EIF4EBP1, GSDMD, SYTL2, AMD1, RNASEH2A, ANXA8L1, NDUFB6, TPR, TRPV2, TKT, ANGPTL1, NDUFS8, ABI3BP, CRYBB2, TROAP, JPH2, AK1, RAI14
Column: mmc4.xlsx-Table_S3-Unnamed_7

Genes (668): TUBB, NTMT1, MYEF2, MCAM, H1-1, GAS2, ACVR1C, CDH15, CHRNG, RAD51AP1, ITGA7, LARP1B, ARHGAP29, TNNC2, CFB, RYR1, CLEC3B, GALNT1, LPL, AVPR1A, SOX2, SNCG, MYOG, H2AC20, DES, PRKG1, PPFIBP2, ECT2, FZD4, SEPTIN10, FITM2, P4HA3, MND1, ECRG4, INCENP, STK26, SORBS1, CADPS2, TEAD4, TWIST1, SPG21, LEF1, TNNI3, SMYD1, CKAP5, LRRN1, FST, GUCY1B1, COL2A1, CKAP2, DHRS7C, BGN, CCNB2, ACAT1, KCP, PGAM2, AMPD1, STX11, RALGPS2, CAVIN2, VCL, TM7SF2, TMSB15B, MT1A, PRR32, AIFM1, ZNF106, AGL, LRIG1, RBP4, TPM2, CDCA8, ITGA6, CSRP2, NKD1, CCDC18, NET1, DEPDC1B, SLC6A18, VRK1, RYR3, ABI3BP, FAM107B, PDGFRL, ALCAM, GLYAT, SOX6, NCAPG, NDC80, DAAM1, SFRP4, GAL, MFAP5, CAP2, DLL1, RFC3, HACD2, NRGN, TRDN, TINAGL1, PELI1, TNMD, CBR3, CXCR4, ENPP1, ACO1, EDN3, ALAD, GUCY2C, SORCS2, CHCHD10, A2M, DNAJB1, ACTC1, MYL9, ELOVL6, RUNX2, E2F8, CHAF1A, CCDC112, FADS3, GLRX, NUPR1, TNNT2, PPP1R14A, MYL4, NEFM, NEIL3, FANCI, BARD1, DPEP1, CADM1, ERCC6L2, CEP55, MPP1, EDNRB, ADAMTS18, ARHGAP6, EBF2, MYOT, MYBPC1, HSPA6, ALDH1A3, RSPO2, ECHS1, DGAT2, H1-2, WNT2, PAPPA2, SCG3, FGL1, CEP57, CHD7, SCRG1, CDK2, PMEPA1, RTN2, LIG1, ESCO2, KIF20B, COL13A1, CAPN6, GPC6, AGTR1, CLDN10, ATP1B1, EPAS1, SULF2, EDNRA, CAPN3, SULF1, MYL11, RARRES2, GPD1, IGFBP7, FGF7, PTPRE, KITLG, CALD1, F10, AK2, SPC24, TCF4, CEP78, C1orf54, KERA, PDXK, PDLIM1, NES, COX6A2, PDLIM3, SGO1, CSRP3, SMOC2, GADD45G, KIFC1, PDGFA, SIPA1L1, H2BC21, PTH1R, CD36, LDB3, UBE2T, SEMA3D, ADIRF, PDE3B, JAG1, EPHA3, SGK1, UHRF1, SPC25, PPP1R1A, PLK4, MT-ND6, TAGLN3, SPARCL1, PARM1, TSACC, PARPBP, LBR, BUB1, PFKM, TAGLN, F13A1, PTN, PPP1R3A, REM1, IGFBP2, MGP, SHCBP1, APOE, KPNA2, IGFBP6, ZIC2, RGS2, SFRP2, H1-0, KIF5C, MYOZ2, RAD21, RAP2A, IFITM5, KIF15, TMEM238, RFTN2, SMC2, OLFML2A, CIDEA, PLAU, SLC2A3, MDFIC, TKT, SOCS2, GCHFR, ARHGAP36, ARHGDIG, SMTN, ETS1, BRCA1, KLHL41, ITGA1, RGS5, CKS1B, FITM1, NUF2, PLXNA2, TPD52L1, TRPS1, ITGB1BP2, GMPR, SCLY, POLQ, TNNI2, TST, HMGN5, GUCY1A1, PAWR, MCM5, NCOA1, APOD, GCAT, RRAS2, JPT1, TMEM176B, P3H2, OTOR, SCD, CDCA3, CENPP, MCM4, PDE4DIP, PTCH1, MNS1, EIF4EBP1, TMEM132C, CERS1, STMN1, DEPP1, MYOM2, C12orf75, NCAPD2, PREX2, NEXN, MYOM1, PPP2R2B, MYOZ1, MYC, TUBB4B, PDGFD, SLC25A4, ADSS1, RCAN2, MEIS2, TCEA3, KIF23, ACTA1, ANGPTL2, APOBEC2, PIEZO1, CPA4, TNNT1, PDLIM4, CD24, THBS4, PPP1R12A, TGFBI, SNX10, CLDN4, FBXO5, TTK, LTBP1, KIF18A, TRIP13, LRRTM2, EZH2, CAV3, TTLL7, CDKN3, SGCA, MLLT3, MET, STMN2, CRABP1, ACTA2, SLC16A9, PRC1, CTRC, GRIN2B, AGT, ACSF2, RASGEF1B, SYNE2, CAVIN1, ISOC1, TYMS, JSRP1, CENPW, ALDH2, COL4A2, CYB5A, ITGBL1, ARHGAP28, CDKN2C, ADAM22, TRPV2, ROBO1, MGST1, PELO, BMP7, HMGB3, HSPA1A, XIRP2, CKM, MPZL2, CITED1, SPON2, WEE1, PRKAR2B, HELLS, CCSER2, PNPLA2, CRABP2, DNAJC9, CENPK, PITX2, POLA1, CEACAM16, FMN1, HAND2, LRRC4C, DKK2, TNNC1, TECR, ACSL1, MYO1B, SIK2, CCL11, ANKRD1, GFRA2, HHIP, CKS2, RSPO3, COL4A1, ANLN, TNNI1, IDH3A, MACROD1, KIF2C, ABLIM3, MYBPH, CXCL14, HSD17B4, MPHOSPH9, ABCC9, PTPRD, LMOD3, CRYBB2, ARPP21, CDCA2, AURKB, JPH2, SSX2IP, CFL2, FASN, SPON1, PTGDS, MYH11, CYSTM1, CCDC34, APLF, SPATS2L, GFRA1, PLSCR4, AURKA, MOB3B, CDK1, GSTM3, ACAA2, CALM2, ISYNA1, S100A2, GPAM, CEP70, HJURP, ENPP2, LUZP2, HACL1, HMMR, SERPINE2, COL8A1, MCUB, TOP2A, PLBD1, DIAPH3, PRDM6, CENPS, H2BC18, GHR, FREY1, ZNF608, PITX3, PRIM2, PRDX5, CAMK2B, PCSK5, PACSIN3, PPP1R1B, COL25A1, TCAP, TTF2, TMEM120A, FEZ1, CIP2A, ERCC6L, COL23A1, BIN1, H2AC6, PDE3A, SMC4, PCDH18, PRIM1, PYGM, HSD17B10, MYLK, AK1, FABP3, SLC12A2, DLK1, TUBB6, NEB, DPT, MYF6, NOL3, PIMREG, IRX3, FABP7, CDH6, USP1, APOA1, ATAD2, KCNJ8, TEX14, MPC2, ADA, KIF4A, CKB, MYH7, WDHD1, PRDM1, TPX2, ZMYM1, HACD1, PRSS35, H2AC21, MYH9, BTC, ESPL1, SYDE2, PLS3, CHEK1, CHODL, RBM24, ANGPTL1, DIAPH2, RACGAP1, DOCK9, LAMA5, ABHD11, CNTNAP1, ACER3, POLD1, TAC1, LMNB2, KRT19, S100A4, MYL3, NRM, MAOA, TRPC6, CLSPN, SYTL2, ANK1, BMP3, CKAP2L, MYH2, ABCC8, PALMD, BUB3, BMP4, CRISPLD1, FABP4, H1-5, LMNB1, SERPINA1, SPDL1, SMPX, HS3ST6, LXN, CDCA5, VGLL3, H1-3, ID4, MCM6, ITGA2, DEPDC1, KIF11, PCDH7, MCM3, RRM1, MEOX2, MRPS6, TIMELESS, H1-4, CMC2, CCDC88C, ROBO2, CLDN1, FOXP1, DBF4, SSC5D, IDH1, HOXC12, NCAPG2, NR2F2, DTYMK, MSTN, CCL2, DPP4, TMEM47, MYOD1, TNC, THBS2, MYH3, F2R, ACTG2, ASPN, TNIK, TUBA4A, SCARA5, RBPMS, ZBTB7C, FNDC5, TMPO, C1QTNF3, DBI, DUSP23, RBL1, INPP4B, CDKN1A, NTN1, CCNA2, DBN1, MYL6B, C16orf89, IL17B, EMX2, INHBA, TGFB3, G2E3, SERINC2, TXLNB, CAVIN4, LOX, POLD3, COL11A1, CRYAB, TTC36, IGFBP3, CRYBG3, SCT, MYH8, KIF22, IRX2, COL6A6, CDH13, CLMN, ADAMTS4, ADIPOQ, PPARG, SMG1, SYNC, DLGAP5, CEP135, LACTB, FANK1, MYL2, ACACA, CENPN, LIFR, TRIM55, CEP44, ACTN1, H2AZ1, KDM1B, H2AC25, MNAT1, PCNA, ACTN2, RCAN1, ENO3, OLFML2B, MEF2C, CCK, CDC20, PDLIM5, CNN1, UBE2S, JOSD2
Column: mmc5.xlsx-Table_S4-Table_S4_Identified_marker_genes_their_classifications_and_counts_for_each_cell_type

Genes (730): PMEPA1, COL4A2, KIF4A, ECRG4, NUF2, H2AC20, TSTD1, GPAM, RCAN1, IRX2, MCAM, CKAP2L, ISYNA1, H2AC21, ENO3, F2R, GLOD4, OTOR, H3C11, CLU, ARHGDIG, DTYMK, TTN, MCM3, REM1, MPP1, BGN, DPT, MDFIC, CAVIN1, EDNRA, FITM2, CDH13, MYBPH, ZNG1F, FADS3, NCAPD3, ANKRD1, MET, FZD4, CENPK, HOXC12, ANLN, LOX, DUSP23, CEP70, PPP1R12A, MYOM1, CLDN10, SGK1, RYR3, KIF22, A2M, KIF23, ACSL1, TM7SF2, TNNT1, ROBO2, PDGFD, TWIST1, ACACA, DUT, MACROD1, PTCH1, ITGA6, CCDC88C, LRIG1, GADD45G, CLDN1, RFC3, FABP3, SNX10, H2BC6, GUCY1A1, GFRA1, ARHGAP36, TMEM120A, GALNT1, HSPA1A, MSTN, ACAA2, SLC2A3, SMYD1, MYH7, CRYBB2, ARHGAP29, MEF2C, APOE, MND1, SSC5D, MXD3, TRPV2, TYMS, RAP2A, RAD21, SLC12A2, MEIS2, NRGN, CYP2D6, TRPS1, DAAM1, CDCA3, CENPS, MYH2, DHRS7C, PRC1, ABCC9, ACTA1, TAGLN3, KERA, SORCS2, CDK2, KIF18A, NCAPG, CPA4, LRRN1, CXCR4, RGS5, TGFBI, PAPPA2, COL23A1, MUSTN1, CLEC3B, PDLIM1, CCK, CAMK2B, RBPMS, DKK2, NES, PELI1, FST, COL2A1, RASGEF1B, CALM2, PLSCR4, ASPN, GPD1, SMG1, PRDM6, PKIA, AK2, DPP4, PLS3, TNNT3, RACGAP1, ADIPOQ, HAND2, PRKAR2B, DMD, TNNI3, STMN2, KIF20B, EDN3, ATP1B1, PRIM1, ADA, BIN1, CEACAM16, TNNT2, ADAMTS4, AGT, DES, ERCC6L, CADPS2, CHAF1A, RGS2, LPL, SPARCL1, CAPN6, SHCBP1, ATAD2, GCAT, ACO1, RSPO2, ITGA7, SPDL1, SYNC, RRAS2, CDKN1A, HSD17B4, IDH1, HSPB2, SGO1, LARP1B, ACTC1, C1QTNF3, COL4A1, TIMELESS, TNMD, H2AC6, CLDN4, SIPA1L1, TSPYL4, CENPN, H2BC18, CKAP2, IGFBP2, DLGAP5, MT-ND6, XIRP2, LACTB, TMEM132C, TNXB, SCG3, INPP4B, TRIM54, TMEM176B, PTPRE, LTBP1, SEPTIN10, FAM107B, ETS1, TAGLN, PPP1R1A, MYH9, ACAT1, ROBO1, CHRNG, MNS1, CEP57, PDGFRL, FREY1, LBR, HACL1, PDLIM3, PIEZO1, ECT2, RSPO3, BUB3, THBS4, NTMT1, TRIM59, NRM, SPAG5, ECHS1, SULF2, BTC, PARM1, BARD1, CDKN3, H2AC17, WNT2, UHRF1, PRSS35, PDLIM5, ITGB1BP2, CAPN3, SOX2, TEX14, RBM24, H1-4, GAS2, RAD51AP1, TMSB15B, CCL2, HMGN2, DLK1, MYOZ2, HACD2, CCDC112, C12orf75, G2E3, FOXP1, AVPR1A, CHEK1, APOA1, SFRP4, JOSD2, LMOD3, CKM, PPP1R3A, MRPS6, GPC6, PTGDS, EDNRB, CSRP2, CHD7, H3C2, ANGPTL2, RTN2, PAWR, DBI, ADIRF, TACC3, CKB, BUB1, MYL11, PRDX5, TCEA3, CADM1, PRIM2, CAVIN2, SCARA5, COX6A2, GSTP1, KCNJ8, H1-1, MLLT3, RBP4, TRIP13, UBE2S, AURKA, CD55, CNTNAP1, PDE4DIP, HSD17B12, INHBA, APOBEC2, GLYAT, GAL, GLRX, IGFBP7, KCP, RCAN2, DLL1, CTRC, TPD52L1, KRT19, CSRP3, SNCG, ACVR1C, CDCA8, MYH3, DBF4, DEPP1, NET1, NKD1, AIFM1, AMPD1, COX4I2, ESCO2, UBE2T, DEPDC1, CLSPN, SYNE2, MOB3B, CFL2, PTH1R, CCNA2, POLD1, CKAP5, TTC36, BMP7, H1-0, DNAJB1, FANK1, ENPP2, MYL2, GSTM3, MYBPC1, AQP7B, CCL11, DEPDC1B, ACER3, EIF4EBP1, ANGPTL1, PCNA, RNASEH2C, SFRP2, MT1A, PDGFA, CXADR, TMPO, ACTN1, ABI3BP, PTN, PITX3, CD24, SLC6A18, DOCK9, ACTG2, NUPR1, CFB, VCL, CERS1, TTF2, MNAT1, USP1, FEZ1, CRYBG3, H1-3, HOPX, LUZP2, MEOX2, TRIM55, ID4, CMC2, PFKM, AGL, TNNI2, KIF11, SEPTIN4, NR2F2, TNC, VRK1, SIK1, MGST1, H2BC7, IDH3A, LAMA5, TPX2, E2F8, MAOA, C16orf89, PITX2, FCGBP, P4HA3, ARPP21, RBL1, ESPL1, ABLIM3, NCAPD2, LMNB1, PLXNA2, CRYAB, NOL3, ARHGAP28, COL8A1, TMEM47, HACD1, FNDC5, FASN, BRCA1, FMN1, PTPRD, COBL, HHIP, FGF7, THBS2, NEIL3, TUBB4B, ZMYM1, APLF, TINAGL1, HMGN5, CIP2A, LRRC4C, H2AC25, TSACC, ALCAM, CEP135, S100A2, FABP7, CDH15, SPON1, CAVIN4, CCDC34, APOD, ELOVL6, DDT, ITGA2, LIG1, SCHIP1, SGCA, ITGA1, CDC20, PLBD1, NUSAP1, MYH11, PLK4, MYL3, CMTM8, SULF1, CDK1, CDH6, SPC25, MYOT, F10, H2AC4, RALGPS2, DBN1, TUBA4B, F13A1, TRDN, CKS2, EMX2, GFRA2, SPG21, LRRTM2, AK1, STMN1, CAV3, C1orf54, RARRES2, CENPW, EBF2, ANXA8L1, TST, TEAD4, ERCC6L2, LIMS1, JSRP1, TPM1, MYOD1, H2AZ1, CEP55, PACSIN3, CDKN2C, ALDH2, PYGM, TMEM238, ADIPOR2, MYH8, HMGB2, TNNC2, PPP2R2B, TAC1, NCOA1, ADAM22, MYO1B, TUBB6, TNNC1, H1-2, POLQ, CALD1, PDLIM4, GUCY2C, FABP4, GCHFR, KLHL41, PARPBP, ABHD11, SCD, JPH2, CRISPLD1, PDXK, FGL1, PCDH18, SPON2, GMPR, CIDEA, CCN3, DIAPH2, ALAD, EPHA3, ZBTB7C, COL6A6, BMP3, IL17B, PGAM2, P3H2, MPHOSPH9, SMPX, PPP1R1B, COL11A1, HMMR, CNN1, PNPLA2, LXN, MPC2, IGFBP6, H2BC21, SMC2, ANP32E, ABCC8, FITM1, RFTN2, CXCL14, PREX2, PELO, STX11, IFITM5, MYL9, SERINC2, ARHGAP6, MYC, TXLNB, ACTN2, POLD3, MAP3K7CL, SH3BGR, PCSK5, EPAS1, GHR, PDE3B, RRM1, FBXO5, TUBB, RYR1, SOX6, TRPC6, DPEP1, SIK2, JPT1, OLFML2A, CCNB1, PCLAF, CAP2, MYF6, PTTG2, ZNF608, ISOC1, LDB3, LIFR, BMP4, SERPINA1, NEB, TECR, ADAMTS18, CYB5A, TGFB3, SYDE2, SLC16A9, KIF5C, CDCA2, NDC80, MYL6B, LEF1, MCM5, GUCY1B1, DGAT2, IGFBP3, FABP5, CLMN, NTN1, CCSER2, CD36, PCDH7, CBR3, MYOZ1, MFAP5, SMTN, SERPINE2, HJURP, SOCS2, PRR32, H1-5, SPC24, SCRG1, ANK1, MYOG, COL13A1, HELLS, MGP, PLAU, MCUB, SCT, CCDC18, MYL1, TCF4, PLAAT3, NEFM, KDM1B, OLFML2B, CRABP2, BIRC5, WDHD1, CITED1, WEE1, SEMA3D, HSPA6, KIFC1, SCLY, ALDH1A3, ZIC2, SPATS2L, CCNB2, CEP44, TUBA4A, PDE3A, ACTA2, MPZL2, RUNX2, KIF2C, LMNB2, FANCI, NNAT, DNAJC9, INCENP, TPM2, TNIK, CRABP1, MYL4, MYEF2, EZH2, BUB1B, KITLG, AURKB, TTK, TOP2A, ITGBL1, SYTL2, MCM4, POLA1, SORBS1, PRDM1, PRKG1, SSX2IP, VGLL3, TNNI1, NEXN, MYOM2, KIF15, STK26, PALMD, CHODL, CEP78, TCAP, CDCA5, NCAPG2, CYSTM1, CHCHD10, CENPP, AGTR1, TTLL7, PPP1R14A, H2BC4, SLC25A4, HSD17B10, PPFIBP2, SMOC2, ENPP1, GRIN2B, CKS1B, PPARG, HS3ST6, SMC4, COL25A1, S100A4, KPNA2, DIAPH3, PIMREG, ZNF106, MCM6, ACSF2, ADSS1, JAG1, MYLK, IRX3, TKT
Column: mmc5.xlsx-Table_S4-Unnamed_2

Paper: PMC12475866 (part 1 of 6)
